Source: Rummagene, which extracts columns of genes from supplementary tables. Genes are given as human symbols even where the study used another organism, and not in the table's order.

Genes (6): PRDX5 PRDX3 PRDX4 PRDX1 PRDX6 PRDX2
Column: antioxidants-09-01203.nxml--Unnamed_0
Caption: been observed in various neurodegenerative diseases (Table 5) as well as their experimental models (**Table 6**)  PRDXs expression in the experimental models of neurodegenerative diseasesPRDX1PRDX2PRDX3PRDX4PRDX5PRDX6

Paper: PMC7761365
